Paper: PMC5222515
Source: Rummagene, which extracts columns of genes from supplementary tables. Genes are given as human symbols even where the study used another organism, and not in the table's order.

Column: pone.0169363.s001.xlsx-ALL-Gene_Name
Caption: than 0.8 and 0.7 respectively were chosen as potential targets (As displayed in the **S1 Table**)  The Candidate Compounds and their Candidate Targets.(XLSX)  Click here for additional data file
Genes (33): CHRM3 KCNMA1 PGR F10 SLC6A4 ESR2 AR ADRA2B NR3C1 PTGS2 CHEK1 NOS3 PTGS1 CHRM5 RXRA PIM1 ADRA1A SLC6A2 CHRM2 ADRA2C ADRA1B ADRA2A OPRM1 SLC6A3 CHRM1 CA2 CHRM4 KDR ESR1 OPRD1 TOP2A ADRA1D NOS2
